Paper: PMC9150321
Source: Rummagene, which extracts columns of genes from supplementary tables. Genes are given as human symbols even where the study used another organism, and not in the table's order.

Column: 13059_2022_2683_MOESM2_ESM.xlsx-Gene_Signatures-genes
Caption: The resulting tumor gene signature contained 16**2**  Additional file 2. Tables with data description and results
Genes (1229): AEBP1, CCR6, TEKT4, CST3, LRRIQ1, PPP1R17, TMEM119, EPB41L2, GRIN3B, GML, CGN, TLL1, MAMDC2, GSTA3, SLAMF6, PRDM6, ECM2, CD6, FLRT3, FAM162B, CCDC175, VWA3A, RFLNA, RSPH9, GRAMD2A, ERN2, WFDC1, CD24, CCDC74B, MDH1B, PHYHIPL, F10, FNDC1, SHISA2, NOS1AP, ENOX1, EFEMP2, CFAP73, GFI1, DOCK1, DIAPH3, CSDC2, VEGFD, LCN15, GLYATL1, BCHE, FCRLA, CD3D, SYT13, RSPH10B, COL6A5, GALNT14, C6, CFAP45, BCAS1, ADGRA2, GASK1B, SPATA4, C5, FAM170B, MYRF, APELA, ANO2, ZIC1, RGS1, PGLYRP2, B3GNT6, ANXA13, LMO2, RASSF10, ANKRD45, COL19A1, MUC5B, EGFL6, ARL14, SRD5A2, ADIRF, NGEF, ARHGAP39, SCN7A, DYNLRB2, HOXB8, ICOS, SLC16A2, FAM216B, PROX2, GPR18, CD93, ZBBX, LRRC17, FLNC, CLDN16, GUCA2B, MELK, SPINK4, APOH, NOTCH3, LAMA3, ELF5, DRD5, MET, RERGL, APOBEC1, APOBEC4, PRSS1, MFAP4, CD79A, RIBC1, PKMYT1, SPATA17, HRCT1, GPX2, TBX21, PYHIN1, FASLG, GJB5, FKBP1A, GPR174, PADI1, SMIM24, HEATR9, TMPRSS4, GATA3, KRT24, MUC1, CTLA4, TBX2, TWIST2, CTHRC1, PTPRC, VSIG2, ODAD1, RSPH14, GPRC5B, DPP10, ABCC8, CSMD1, CYP4F22, FAM13C, PPP1R14D, HJURP, WDR38, KLRC4, KLRC3, AOC1, RAMP2, FER1L6, DHRS2, CFAP157, RHOH, GUCY1A2, SMOC2, CPXM2, SOX18, COL3A1, RHOBTB2, KLRC1, MYL3, DEPDC1, VWF, EBF3, KIF6, RUNX1T1, CLIC2, MKI67, NLRC3, CYP3A4, CYP2B6, MYLK, SPRR1B, TMEM54, PCP4, DRC10, HHEX, MUC3A, MOV10L1, PCDHGA1, DIO3, CHST9, NPC2, SLPI, SV2B, NKX6-1, ANGPT1, SELL, CFAP100, CLDN18, SLC10A5, CBLN4, WFDC6, CD27, KRT1, PODN, UCN3, LUM, AGT, HOXB5, PSCA, CLXN, PDIA2, HMCN1, GPR171, CCL21, EVA1A, KCNJ16, SCARF1, SEMA3A, PLA2G4F, JAKMIP1, ACAP1, EFCAB6, ANGPTL5, CHST1, BHLHE22, TTC29, SLC51B, RNASE1, ATP10B, C1QTNF4, RETNLB, BIRC5, CDH19, GPRC5A, MS4A1, NKX3-2, FGL1, LY9, GJA5, CXCR4, TNFRSF13B, TACC2, CALD1, C1QTNF2, PLPPR4, CBLC, NAV3, NKG7, CTSE, SFTA2, BGN, SFTPA2, FOXL1, STMND1, BNC1, DLC1, DMBT1, AOX1, UNC5A, CD3E, NTF3, TNFRSF13C, INMT, GFRA3, EDIL3, ADAMTSL2, ODAD4, FOXA2, TEKT3, C1S, STAB2, AGR3, ABLIM3, SNTN, ADAMTS16, MYL2, GZMM, CHRNA6, EPPIN, RASEF, CDK2AP1, MXRA5, PRG4, IQUB, HYDIN, CEACAM7, LRCOL1, KIF12, CALML3, TNFSF8, TRIM31, COL12A1, CD8A, DOK2, CCDC181, CCL2, SLA2, COL6A2, MAL2, CNTN4, BPIFA2, ANKRD2, PROK2, HS3ST3A1, IL9R, SCARA5, ODAD2, TMEM184A, UNC5C, KIR2DL1, MYL9, E2F8, CALCA, EPHA3, COL1A1, DNAAF6, EPN3, NID2, DNAJB13, RERG, COX4I2, PABPC5, SACK1B, FAM81B, GPR20, GJC3, FILIP1, DIO2, ARNT2, FAM25A, FAP, ELFN1, EMILIN1, ELF3, KRT16, KCNA3, KIRREL1, SULT1A1, RNF183, ITGA8, IL26, TCF21, CDH7, PKNOX2, CKB, TSPAN1, EYA4, PRR15L, KLK11, PTH1R, SPARC, LAX1, SHISAL2A, GZMH, KCNF1, FCMR, KRT73, VWA3B, KCNJ8, PLA2G2A, SLCO1C1, COL6A6, TPPP3, SACK1E, TPM2, NCR3, LRRC66, MAB21L3, DLGAP5, KIR2DL4, KRT72, LRRC71, MUC4, KIAA1755, OR51E1, BOC, CD53, NOX4, KRT6A, ZNF831, RAD51AP2, DRC7, WFDC2, CMBL, SPIRE1, LAT, CFAP52, PDGFRA, SERPINB5, NMNAT2, SMIM31, SOWAHA, GIPC3, SFTPD, TCN1, ENTPD8, RNF186, SALL1, CCM2L, CD244, IGSF9, DNAH6, SFRP2, REG4, ITGBL1, FBN1, CATSPERD, COL11A1, MSRB3, TJP3, SOX2, ITLN2, OGN, RIIAD1, EPS8L3, NKD2, SYDE1, PRF1, CAPN9, PDCD1, ARMC3, HMMR, ASS1, TM6SF2, TMEM232, GPRIN2, CAMK4, CYTIP, PDE1C, ALPG, FABP6, SERPINB3, FXYD3, ADGRF4, GDF10, CCN4, FNDC9, OPRM1, TDRP, TBX10, SEMA3B, PLS1, ANLN, MAP3K19, DES, RASAL3, DCDC2B, CD5, PRPH2, CCL11, KITLG, RGS7BP, SLC25A48, NCAM2, DBNDD1, COL5A1, FAM3D, TSNAXIP1, PCDHB11, TKTL1, KCNK1, SULF1, PCDHB7, PDZK1IP1, COL17A1, FCRL1, LDLRAD1, PTN, TM4SF5, KLK7, PIEZO2, KIR2DL3, ONECUT3, NOTUM, CCR7, CRISP2, MS4A2, PCDHB15, TRAF3IP3, S100A3, DYDC2, COL6A1, TK1, APLNR, CAPN8, MUC5AC, SIT1, RSPH1, STC2, COL15A1, IRAG1, COL6A3, MAGEA3, RBP2, BICC1, CCNB2, PIP, STAT4, ZNF80, CD40LG, SPINK1, ROR2, SDCBP2, CDX2, BMX, KLK12, ARHGEF38, IL22RA1, MSMB, ADAMTS4, CIMIP2B, CDH17, PAMR1, IFNG, RIBC2, ADAMTS8, LRRC73, UGT2B15, CIBAR2, OLFML1, TMC4, SAMD3, KIR3DL2, GPX8, KLK8, ELN, ERBB3, ADGRL4, FUT2, ZFHX4, TEK, YAP1, CHST6, CGNL1, TFF1, SLC15A1, CD37, LRCH2, IL17F, PALM3, AKAP14, ERLN, TMC5, ART4, SOX14, STOML3, SPN, GSTA1, CCDC78, DNAH12, BMP3, SLA, B4GALNT2, CIMAP3, LRRC18, P2RY8, SLIT3, LGR5, CCDC60, HMGCLL1, RASGRP1, AKNAD1, IL21, CXCR6, FGL2, MS4A8, NPTX2, SERPINB4, FGB, HHATL, ANXA10, FCRL3, PCDH8, SPATA18, RHOJ, RCN3, EFCC1, COL1A2, CD248, TSPAN19, C7, UBE2C, RAD54L, SAA4, SUSD5, KLRG1, CRIPTO, CCR4, CILP2, PCDHB14, SYTL5, CAV1, SYTL3, ALOX15, CCNA1, CLEC2D, HDC, MGP, ZNF20, WNT4, CFAP126, AMY1B, TMEM190, CPN1, ITPRID1, ELOVL2, SLC38A4, NCOR2, BTLA, MEF2C, FBLN1, CYP4B1, KCNT2, GRHL2, LTBP2, CDHR4, ONECUT2, EPHA10, MROH9, CCL5, RGS11, NREP, PCLO, OLFML2A, COL14A1, TRPC4, ATP1A2, PALM, SLC13A2, SPOCK2, ZMYND10, LIPH, SMIM22, EVI2A, GPR176, ANO1, ATP6V1C2, ROBO2, CYP2C18, LCK, HCST, BEAN1, SULT1A2, LGALS1, CKMT1B, PRRG3, SDR16C5, PCGF2, LGI4, AMN, ADGRF5, CD2, IRGM, LMO7, APOBEC3H, FRMD6, MMP2, TM4SF20, ITGA11, PDE5A, APCDD1, ANGPTL2, FOXF2, GRB14, PITX1, EBF2, MYO3A, PCDHB10, MAGEA6, MFAP2, IFI27, MRGPRF, SCNN1A, NXN, RSPH10B2, CD48, IL1R1, ADAMTS3, THY1, CD8B, CLSTN2, HOXD9, COL10A1, TRAPPC3L, AKR7A3, MST1R, CD3G, TAGAP, MEOX2, KIF4A, SELE, DUOXA2, CDH1, KLK5, CROCC2, CNGA1, DEFB4A, S100A14, CPXM1, ISLR, LHFPL6, AK8, CLDN8, PCOLCE, DCN, CLDN3, SPRR2A, CST2, MYL6B, HOXA2, CPLX2, PHGR1, ADAMTSL1, GCSAM, NOG, COMP, TMEM125, CCDC33, OLFM4, DRC1, ALDH1L1, SCN2B, LRRC46, SPMIP8, MFAP5, PGR, GLTPD2, INHA, ROPN1B, ANGPTL1, KLRB1, NES, DUOX2, S100B, GAS1, FOXF1, ARHGAP9, PLCXD3, PCSK1N, SPDEF, LAPTM5, SELENBP1, SLIT2, GPC3, NDRG2, IL12RB1, IGFL3, PTPRT, TAGLN3, PPFIA2, ADAMTS12, NRGN, DLX5, LOXL1, LCN2, CLIC6, RARRES2, AURKB, PACRG, FCRL2, AGTR1, COL4A2, BEST4, CHST4, CD36, FMO1, SMCO3, LAMA4, FAM43B, LMO3, RBPMS, FOXC2, FGF14, GCNT3, SACK1A, TMIGD2, CFAP47, KLRD1, SEMA3D, VCAN, CD19, CD7, CCL15, SPARCL1, GJA1, GJC1, EPHA8, PRRX2, C4BPB, GAL3ST1, NME5, ADAM33, EVI2B, TNXB, STOX1, HSF5, TMPRSS2, CACNA1C, LRFN5, MKX, CACNG6, PRELP, SPRR2D, ADGB, DNAI4, GRAP2, PLA2G10, NCR1, SLC9C2, CLDN4, DNAI1, GAS2, LIM2, ISX, KCNJ15, KCNRG, PLPP4, ATP8A2, WDR93, CFAP53, LRRC15, KLK10, STRA6, LGALS4, ARHGEF16, IKZF1, RIMBP2, RAB17, CD52, STRN3, P2RY10, SVEP1, GIP, DEUP1, PLPPR1, GALNT16, CFAP77, ASPN, POU2F3, TMEM244, LRRC34, PLAC9, CORIN, FOXJ1, ITK, SEMA3F, GZMA, GRIP2, CCDC80, ADAMTS5, GAL, IGDCC4, IL22, GFRA1, TMED6, RRM2, CLIP3, TBC1D10C, SOX17, DLEC1, UGT2B7, FYB1, PPP1R14A, FIBIN, AK7, HSD17B2, VIL1, XG, SIRPG, PRRX1, CNN1, ZFPM2, FCRL6, PIGR, GGT6, HSPB7, HEPH, FABP1, DPT, ACMSD, CKMT1A, ERICH3, LTB, ECT2L, CREM, ISLR2, ADGRF1, FMO3, KCNMB1, FCRL5, GPT, GLT8D2, MASP1, CDK5R2, CNTFR, LRRC43, DYNLT4, TSPAN8, LY6D, TAGLN, ERICH5, SLC6A14, LRP3, RAB25, WDR72, TDRD6, KIR3DL3, ZAP70, FHL5, NR0B2, CEL, SLC2A4, GZMK, CEACAM5, CD226, DZIP1, PDGFRB, FSTL1, LMOD1, CXCL12, ODAM, EOMES, MTUS1, OMG, CST7, MYOC, ANKUB1, BCO1, CENPA, CFAP57, LTBP1, PEG10, NGF, TYRP1, WFDC10B, SCEL, KIF26B, VWA5B2, HEPACAM2, KLHL13, VSTM2L, ENKUR, CDHR5, B3GALT5, SGCD, CFAP206, PCLAF, LYPD8, PCSK1, ZNF280A, CDH11, FIBCD1, CILP, GLOD5, AZGP1, RGPD4, ASPA, KLHDC7A, TMEM158, CFAP43, SPAG6, PLOD2, FOXQ1, SSTR3, DAW1, MORN5, PI3, HAS2, UBASH3A, EDNRA, TM4SF4, PPP1R1B, IFI27L2, C4BPA, TMEM238L, CYP4F11, TESPA1, PLA2G2F, FGD1, GHR, ADH1B, SGCA, HMGCS2, ENTPD2, INSM1, WIF1, SLC44A4, BMPER, PSMA8, CFAP144, CD34, HGD, CLEC2L, KLRC2, SFRP4, TCEAL7, CFAP46, C1R, PTPRH, HSPB3, PLK1, GUCA2A, PI15, SH2D1A, CXCR5, PCK1, MMP13, KLRK1, CCNP, PID1, CEACAM6, KIR3DL1, LRRIQ4, IKZF3, OMD, HSPB6, EFCAB10, PXDNL, CLDN7, SLC38A3, PRAP1, TYMS, FBXO15, MUC13, TEKT2, SAA1, SLFN12L, USH1C, MYH14, SCAND3, DNAAF3, SPRR3, MDK, FXYD4, CDHR2, TENM3, DNAH9, TNFRSF17, ST8SIA2, IL2RB, DNAH5, MISP, SUGCT, TTLL6, PTK6, SYNDIG1, CAPSL, HOXD11, AGMO, PTPN22, TFF2, IL37, IL7R, SYNGR4, SYNPO2, HSPB2, PRSS8, PRKG1, MYBL2, AGR2, S100P, CCDC74A, PPP1R42, VPREB3, TSPAN12, RSPO2, SRGN, CNIH2, FCER2, CERKL, SPSB4, CST4, PFN2, HNF1B, GJB4, MND1, RGS22, SPINK8, TRAT1, CAPS, TUBA4B, THEMIS, AKR1B10, BLK, SAMSN1, RAB31, CFAP161, FOXS1, TOX3, RSPH4A, FSTL4, CORO1A, COL5A2, GJA4, CRYBA2, SPINK5, CCN5, SAXO2, SP140, HSPA12B, RUNDC3B, PCDH19, RGL4, THBS2, CHRDL1, GNGT1, MS4A3, C1QTNF7, POSTN, HTR1F, GPR65, JPH2, PLA2G5, VTCN1, GABRD, TMEM212, DYDC1, CTSW, CALHM5, CD164L2, ARX, CD160, XCL1, PRR16, KBTBD12, KLRC4-KLRK1, DNER, IL4, GTSE1, TMEM156, A1CF, IL2, KRTAP4-1, CFAP263, PCDH18, IL12RB2, SCGN, FRZB, CFAP65, REM1, RTP5, ITPKA, SPEF1, TBX4, CDCA5, S1PR4, IGFBP7, PALM2AKAP2, RPS6KA2, ACKR1, CD200R1, UCHL1, MXRA8, ITGB3, ENPEP, HTRA3, MOXD1, MMP11, FAM180A, STX19, ZNF683, XCL2, S100A2, MSLN, HMGA2, LAMC3, IL18RAP, TEKT1, ANTXR1, STAP1, SLC7A9, SPOCK1, ANKRD66, MRLN, EFNA1, FGFBP1, KANK4, CFAP58, DLL3, CRTAM, WNT2, CDC45, NR2F1, MALL, SAA2, HSD17B6, SPC25, COX7A1, STK32A, RASL12, ROPN1L, XIRP1, FGF1, GALNT15, TMEM47, PPIL6, PDZRN3, ASPG, KIF14, CDCA3, SEZ6L2, AP1S2, CD69, GRM8, SCGB2A1, XDH, CD96, LRRC74B, CD28, GSTM5, RBBP8NL, APCDD1L, CDC25C, SRPX, ADH1C, SLAMF1, COL4A1, KLK13, DNAI7, GAS2L2, EGFLAM, GPR4, RFX8, PBK, CD247, FBLN2, CCDC148, PLN, HNF4A, CDH6, CXCL17, RGN, SGIP1, ABCA8, C1QTNF3, CFAP74, PIH1D2, TIGIT, PLEKHH2, PTPRD
